Source: Rummagene, which extracts columns of genes from supplementary tables. Genes are given as human symbols even where the study used another organism, and not in the table's order.

Genes (555): GATA4 SOX10 SOD2 FANCA TMPRSS2 FUBP1 BRIP1 CEBPA RBL2 IL21R AKT3 KLF6 CADM2 RXRA FANCL TPM4 BUB1 MAP3K7 TFDP1 QKI KDM6B FH GUCY1A2 RAF1 BCL6 TNFRSF11A SMARCB1 TET2 TCF4 PML MAP3K5 JAK1 CDH5 CYP2C19 AKT2 EPHB4 BRCA1 RANBP2 KEAP1 CDH1 SF3B1 DDR2 BCOR ITPA RHEB WRN FLT4 CYP3A4 DIS3 KDM6A NFE2L2 PHOX2B CDKN2C FANCD2 ANXA7 LIFR JAK3 SOX2 BCL2L1 FANCI ARID1B MYCL MSH6 NFKB1 DDX5 ABCG2 ERCC5 SLC19A1 RPN1 KIT ADGRL3 APC PHF6 PHLPP2 ZNF217 PTPN13 GNAS PTCH1 BRD4 GATA1 RUNX1T1 PSMD13 KAT6A ACSL6 BMX CBL MYH11 CDH20 TSHR RHPN2 FOXO1 ACVR1B NRAS FANCM ERCC6 MAP3K9 DDB2 GLI2 IGF1R SETD2 WT1 MAP3K8 IL7R RICTOR COL1A1 MET PAX5 MAP3K1 MYH1 FLT3 MAPK1 MAML2 AURKA PMS2 SMO CDK2 MECOM GMPS IDH1 TSC1 CTNNA1 TARBP2 ZNF708 DAXX CDK6 SGK1 CAMK1D SOX9 AURKB XPC MUTYH HLA-A ALOX12B RSPO2 CD79A CYP2C8 SEPTIN5 PIK3R1 KNL1 FOXP4 PRAME TCF7L1 AMER1 CRTC2 LRP2 INHBA ETV4 MAP2K4 NTRK3 TNFAIP3 SLITRK6 ALK BCL2 ETV6 CHEK2 SP3 FLNB CDKN1B SDHA RUNX3 AR CD58 SMAD4 FOXL2 ASXL1 MEF2B PDCD1LG2 DOT1L NRP2 ELF3 MALT1 EPHB1 SUFU ESR1 FANCG HGF MTOR CCND2 PIK3CA B2M CDKN2A PNRC1 BRAF ARAF ROS1 TEC RACK1 ABCC4 PIM1 NOTCH4 SSX1 AURKC MAN1B1 CYP2D6 PKHD1 CBFB TPMT EPHA3 TRIM62 STAG2 EXT1 RUNX1 CRTC1 PRDM1 ADAMTSL3 MAGI3 LMO1 CHEK1 MYD88 MAP2K1 SYT1 MTHFR CIC LRP1B RHOH FCGR3A CD274 FUS BCL2A1 XPA KDM5B FLT1 LYN MTUS2 FAS MRE11 NF2 IGF2 EPHA1 SRSF2 KAT6B ABL1 ZMYM2 USP9X TET1 ATR FYN MDM2 RPTOR CCND3 NBN CRKL BIRC3 NPRL2 PMS1 PRF1 NPRL3 PRKN TP63 FGFR2 PRKDC FES FCHSD1 FOXA1 BAP1 TP53 UGT1A1 BCL2L2 EXT2 MSN MEN1 PDGFRB PAK5 AFF3 ERBIN EPHA8 NEGR1 FANCF TRIM24 ERG CTNNB1 TNKS2 CCNE1 ROBO1 DDIT3 SDHB BCORL1 SRC TCF7L2 ID3 CAV1 SEPTIN6 LMO3 EPHA4 CLTCL1 EGFR SEC31A SDHAF2 MMP14 SETBP1 CHUK ATM MSH2 KDM5C KMT2A FGFR4 MAGI1 ZRSR2 ZBTB16 RAD21 TERT HNF1A TFG DMD WAS MYCN GATA6 SOCS1 LCK ESRP1 PDGFRA FANCC ERBB3 PBRM1 XPO1 FHIT TBX22 EPHA6 GLI3 SMC1A GSTM5 DDX6 SLC22A2 GATA3 HOXA3 ERC1 CD79B TOP1 MYH9 ARID5B NTRK1 STAT3 AGTRAP SF1 SPTAN1 VHL NKX2-1 CUX1 CRLF2 CCND1 CDH2 PPARG AFDN FANCE MDM4 NFKBIZ HSP90AA1 FOXO3 MYBL1 CARD11 KMT2C RET PTK2 DNMT3A TNFRSF14 COP1 NOTCH3 PTEN PTK2B DNMT1 FKBP9 ETV5 ERCC3 ITK IGF2R ERCC2 DICER1 NTRK2 H3-3A BCR YAP1 CDC73 ATRX PRPF8 INPP4B FANCB BUB1B MITF PRPF40B CLTC EED CDK5 FBXO31 TIAM1 SMC3 KDM5A NPM1 CBLB SSX2 NOTCH2 EPHB6 ARNT ABI1 NQO1 SH2B3 KDR BIRC2 GLI1 PIK3CG TGFBR2 STAG1 KCNIP1 STIL ZNF668 PTCH2 PPP2R1A AKT1 FOXO4 AXL EWSR1 SLCO1B3 SUZ12 DPYD HIF1A BLM PTPRD NOTCH1 CYP1B1 DBN1 ERBB2 CYLD ADGRA2 PER1 ERCC4 TP73 SQSTM1 CDKN2B CREBBP PALB2 HSP90AB1 CDKN1C MYC CCDC6 GATA2 FBXW7 INSR SIX4 PAK3 SDHC SMARCA4 RBM10 RPL26 CBLC LMO2 PTPN12 RECQL4 RB1 JUN TRIM33 REL BMPR1A MED12 UMPS IKBKE KRAS ACSL3 MCL1 HIP1 U2AF1 ESR2 DEPDC5 MPL LRP6 FSCB TCF3 EPHA7 PRKCZ MLH1 DLC1 ABL2 GSTP1 DDR1 PREX2 FLCN RSPO3 NR4A2 HRAS IRS2 EP300 AFF1 ASCL1 NF1 FGFR1 PRKAR1A TSC2 SBDS STAT6 ARHGAP26 NSD1 ABCB1 IL6ST INSIG1 ARID2 SGK3 EZH2 SULT1A1 MAP2K2 CARS1 CYP3A5 SMAD2 GOPC PTPN11 MAPK3 FGFR3 PLCG1 CDK8 ABCC2 BCL2L12 CIITA TYMS IDH2 MMP11 CDK1 RNF213 NFKBIA MYB MLLT11 CDKN1A ATIC IKZF1 PATZ1 SYK EPHA5 STK11 CDK12 RARA PRKCI BRCA2 PDPK1 GNAQ ARFRP1 TENT5C HLA-B JAK2 CDK4 CSF1R SDHD FCRL4 ERBB4 IKZF3 ARID1A LTK TET3 GPC3 TNKS CUBN CDX1 ROBO2 CDK9 GNA11 ETV1 SMAD3 KIAA1549 PIK3C2B SRGAP3
Column: 401_2015_1492_MOESM2_ESM.xlsx-Shankar_STable1-Exons_560_genes
Caption: Supplementary material 2 (XLSX 65 kb)

Genes (154): FGFR2 APC SPTAN1 PIK3CA CAV1 RACK1 PER1 MAML2 ERBB4 EPHA3 RHPN2 MTHFR SOX10 ATM NOTCH4 TERT ACSL3 AURKA NOTCH3 NFE2L2 NR4A2 KDM5B PTCH1 ARID1B SMAD2 CARS1 EPHB6 ARHGAP26 RBM10 NTRK3 RNF213 TP63 NF2 MRE11 SMO SLCO1B3 SH2B3 TSC2 EPHA7 BRD4 EPHA6 TSC1 INSR ABL2 XPC TENT5C TCF4 LRP1B GMPS BMPR1A CYP2D6 HSP90AB1 MEF2B FANCI PBRM1 FANCM ADGRL3 ABL1 ASXL1 CDH20 ZNF708 CHEK1 RSPO2 TCF7L1 NBN CHUK EPHA8 ZRSR2 PIK3R1 RUNX1 NRP2 PTK2 DEPDC5 ESRP1 SYK H3-3A LRP6 GATA4 TP53 FLNB FANCA ATRX KDM5A XPA SLITRK6 ROS1 RANBP2 MYH11 AFF1 PRDM1 ARID1A ALOX12B BCR STAT6 DLC1 NRAS SOX9 MSH2 PMS1 ZMYM2 FANCB FANCD2 EPHA4 ERBB3 NTRK1 FANCF NOTCH2 ERBB2 PTCH2 SIX4 PPP2R1A MSH6 FLT3 HLA-A STAG2 PTPN13 PDGFRA MET FLCN TNKS TNFRSF14 EGFR CIITA CYP3A5 GSTM5 GATA6 ETV4 CTNNA1 COL1A1 SSX1 KIT LMO3 FOXL2 SDHA SMARCB1 NF1 PRKDC MAN1B1 KMT2C BRCA2 MYH1 PTK2B ERC1 CDKN1A CSF1R HSP90AA1 DMD CD58 CYP2C19 PKHD1 TLR4 FSCB HLA-B FYN
Column: 401_2015_1492_MOESM2_ESM.xlsx-Shankar_STable2-BestEffect_Hugo_Symbol
Caption: Supplementary material 2 (XLSX 65 kb)

Paper: PMC4698284
